Paper: PMC7057234
Gene lists read by software from the paper's tables and supplementary files (Rummagene). Names were converted to human gene symbols, whatever the organism studied; row order is not kept.

Column: Table_5.doc-0-Gene_Symbol
Caption: ( Figure 10 ), of which the top 20 key proteins are shown in **Table S5**  Click here for additional data file
Genes (20): ADIPOQ, JUN, NOS2, IL4, AKT1, CASP9, CASP3, MAPK3, IL6, BCL2, LDLR, NCOA2, MAPK1, PPARG, BAX, PGR, MAPK14, CREB1, MMP9, TIMP1
